Paper: PMC11851914
Gene lists read by software from the paper's tables and supplementary files (Rummagene). Names were converted to human gene symbols, whatever the organism studied; row order is not kept.

Column: animals-15-00603.nxml-Table_3-Gene
Genes (8): PGR, SH3RF1, NRXN1, SFT2D2, SMCHD1, TMEM116, PTAR1, TBX19
